Paper: PMC13254460
Source: Rummagene, which extracts columns of genes from supplementary tables. Genes are given as human symbols even where the study used another organism, and not in the table's order.

Column: Supplementaryfile3.xlsx-Sheet1-OMIM
Genes (786): CCL2 RNF126 CENPW GPT CT47A9 GLS ORAI1 UQCRH STEAP2 ZNF703 GAB2 NEK8 CXCL1 RNF139 ST6GALNAC2 IKBKE TUBB2A CREB3L1 DOCK4 BLID RSPO3 ECD MEX3C DIRAS3 PISD APOBEC1 HMMR ARL11 JUP BMPR1A SDSL TFAP2C CT47A2 MAP3K1 PDPK1 SOX9 UHRF1 BIRC5 FOXC2 IQGAP1 HEPN1 IGF2BP3 MTHFR NKX2-1 CSF2 RB1 MBOAT7 KEAP1 ATAD2 SLC35E3 ABCC11 MYCT1 AR NEMF SEPTIN9 MBD4 CT83 GCM2 FBXO31 DNAI7 TGFBR2 LSM1 CT47B1 OSGIN1 DPH2 CT45A6 CDKN1B CTSK BCAS3 EPDR1 MMP1 DNAJC15 NCOA3 NOL3 TMEM219 FGF8 FOXO3 ANP32B GREP1 SMURF2 NF2 NQO2 SMOX VIM IGF1 HOXC6 TNC TNKS2 HGF ZGPAT RET KLK12 IL24 LSP1 ARID4A LATS1 PMS2 HRAS SEM1 TMEM92 LMTK3 CTCFL ING1 GSTM1 WNT4 PNCK ST18 RSRP1 SOX4 CUEDC2 NF1 CT47A1 DACH1 SUSD2 KMT5C INTS6 NFKB1 MED1 RAD51 CD24 STK26 RASSF1 ABTB2 MACROD1 BLTP2 CLDN7 LCN2 ST6GALNAC1 LIG4 CCR7 BCAR3 GSTP1 CTCF SUSD3 SCCPDH ATP5IF1 CDKN2C PBK ECRG4 CD44 CCDC33 ARFGEF3 CHEK2 MMP2 EGFR SDHB TSPYL5 SRMS UBA2 ID1 FUNDC2 EREG AMPH MINAR1 ETS1 ELAC2 WNT2 DHX33 SPARC SCGB3A1 FOXA1 ANKRD30B C1S CYP19A1 PDS5B REL RPL13 BRCA1 SLC45A3 GREM1 CD55 STRAP SFRP1 SLC36A4 KLF17 SMARCB1 USP26 VHL PTTG1 XRCC2 CWC27 PSMC3IP OVCA2 EGR1 DDR1 USHBP1 CACNA2D2 SRY DHX15 IDO1 MVP MPEG1 SLC39A6 NOD1 KDM4B ARHGAP8 CBFA2T3 HOXA5 BLCAP COX6B2 CDKN2A CT47A3 CEBPB SLC38A9 UTRN LAPTM4B PEA15 PASD1 KMT5A CCAR1 CCR2 BARD1 CYP17A1 SOCS3 BBC3 CUEDC1 PAK1 BAP1 POU2AF3 SMAD7 DDX53 PDCD4 BLM S100A14 RUNX1 DRC4 POSTN DNAJA3 VDR MAS1 BNIPL CDH13 PIP FAM168A MSMP XAGE2 CLN3 IGFBP2 SEMG1 HABP2 NHERF1 CDKN1A DAB2 ATP2C2 TP53 PELP1 RNF31 SATB1 RHOBTB2 FGF4 RB1CC1 FGD1 BHLHE41 CT45A2 RAD51D SASH1 FANCM MNAT1 PALB2 CT45A5 ST7 SHBG CTNNB1 EHBP1 DICER1 POLE FAT1 NFATC4 GRB14 KLK6 PTPRF MRC2 SFN EPCAM MATK RAD51B TMEM45A ERGIC3 UBE2Q1 EBAG9 PPARG SHMT2 PIK3CA ARMCX3 ATR TLR4 LETMD1 TFDP1 IGFBP5 SLC7A5 PDZD2 ARGLU1 TRPS1 BRCA2 CAGE1 DCD EPPK1 CTAG1A AURKA TTC9 BIN1 HIC1 CTAG1B CPNE7 GLS2 TMPRSS11A SCGB2A1 SYT7 EEF1A1 TWIST1 DCAF16 LACTB TFDP3 RFX4 TRIM25 MSH6 TNFSF4 ARID1A EPSTI1 CLEC3A YWHAZ ITGB4 SCAI CLU GLCE CHRDL2 BECN1 LGALS3 AKAP13 STAP2 TPD52 TSGA10 KISS1R EMSY SDHD SPG7 ACLY SMYD3 CT47A7 HOXC10 TACC2 EIF4G1 BCAS1 KMT2A IGF2BP1 HIF1A STK11 STAT3 ATM HIC2 VOPP1 CTR9 LZTS1 KLK10 TTC4 PDS5A FRK AGR2 CIP2A WNT5A GPATCH2 IL17RD CXCL14 DPH1 BCAP31 MDGA1 SRGAP1 TRAF4 MYC STARD13 PYHIN1 ENTR1 NFE2L2 BRAF SCGB2A2 NDC80 NDUFA13 SERPINE2 MUCL1 NRARP CSAG2 THRSP ESR1 TERT CXCL12 VCAM1 CCNE1 IGF1R MAD1L1 BEX1 BACH1 GLDN VCP EDN1 SAFB FOXE1 ABCC12 BRINP1 IGF2 TUSC3 CRACD DLC1 KLK13 CT47A6 ANKRD30A ABR TRIM24 LLGL2 IL13RA2 ARHGEF12 CEACAM19 GRN PBOV1 CLDN1 TCHP EPHA2 CCAR2 WNT3 PTPN13 EP300 GNRHR MUC1 RNF208 XBP1 SNAI1 SDCCAG8 RBBP8 TNS4 CCL5 AKIP1 RAB25 SETD4 AKT1 ADAM11 FXYD3 TOX3 PSME3 NEO1 ZNF668 RHBDF2 GALNT12 FGFR2 ARHGEF5 IGFBP4 LTO1 SLC30A2 LRRC26 CT47A4 ESR2 CD82 LDOC1 HLTF BRD4 WNT7B MCC CADM1 MDM2 ACTL8 FBXO28 PLAAT4 ANGPTL4 BCAS4 NTHL1 WWP1 RHBDD2 HID1 ELF2 PTPRJ BCCIP POLD1 BRMS1L GLUD1 REST TACC3 FGFR4 KISS1 ADGRL2 SYK BEX2 TMEM8B FEN1 ERCC4 LIMD1 FASN SEC23B PTPN14 PRSS50 HSP90AA1 F2R SLIRP LGALS3BP XRCC3 MYCL CXCR3 CCND1 ZFHX3 RAD54B GPER1 ZMYND8 GSE1 HOXB13 DAB2IP TRIM62 ARRDC3 TGFBR3 MERTK ST14 ZNF217 COX7A2L USP37 CDV3 PRLR CXCR4 RASSF6 NRBF2 PHB1 DCC PEBP1 MSH2 CAVIN3 PCGF2 RIOX1 RNF20 PML VWA5A PPM1D STARD8 MAP2K4 VWA2 RNF115 CT47A11 KMT2D TBC1D3B ABCG2 JAK2 TGFB1 PPP2R1B PGR CAV1 PTPN3 CDC25A CT47A8 ZSWIM4 LRRK2 MKRN3 KLLN DUSP3 PRICKLE4 SIRT1 TNFRSF11A CD274 CTNNA1 PTPN1 FOXP3 RAD51C TIMP4 PKHD1 SNCG GDF15 CBLB PGAP3 MTA1 RABL3 LIMA1 DAB1 PDLIM2 GAL BACE2 BLMH RAB40B RHNO1 NUMB TMEM97 PRKN SLC16A1 ARID4B LMO4 MLH3 ROBO1 FH SPINK7 KRT9 ZNF652 FANCA BCL10 ITIH5 MDM4 AGO2 PTN DNMT1 PHGDH ABCB1 AFAP1L1 LHCGR MAGEC2 SAE1 CYP4Z1 SAFB2 MMP11 NOP16 EWSR1 CRYAB AKR1C2 LYPD3 CDK1 SERPINB5 ZNF350 ASAP3 HDX NCOA6 MFGE8 SRARP TFF2 FOLR1 PTHLH ST6GALNAC5 MIEN1 GSDME RBBP9 TBX2 FGF3 HOXB9 CDH3 RBM5 MRE11 ARMCX1 TARBP2 CT47A10 PAX2 GPAT2 CT47A5 SLC39A9 CIMIP1 PSMD10 SMAD4 MTA3 IL17A ZDHHC20 CYP27A1 MMP9 PARP1 NBN CDH1 PYCARD WWC1 NQO1 ACKR3 RCVRN LRATD2 SERPINI2 RPL15 SIX1 PTEN PHF13 CYP2D6 CASC3 KDM5C CT45A1 CT45A3 RPA1 HPSE SLC43A1 PTGS2 SLC5A5 BPHL MLH1 NISCH LATS2 CHD1L ALKBH3 MED19 TMSB15B SH3YL1 NRP1 GPX7 NME1 NR1H3 ITGA9 SRD5A2 SMARCA4 NDUFAF4 MSMB TACC1 MORC2 PER1 TNS3 PPM1H BMI1 ABCB5 APOBEC3B UBR5 SLIT2 TNFSF11 WT1 APC TRIM37 UGT1A1 CT55 MSH3 ARMCX2 H2AX MMP17 DDIT4 ERBB3 CDK2AP1 RNF43 BCAS2 AXIN2 BAX KRAS DHH TFF1 DCPH1 RERG MTOR HNF1B TSPAN4 CTAG2 SLC67A1 NECTIN4 RASSF4 ERBB2 TCIM APPBP2 TNFAIP3 SRRM3 SLC35H1 STARD10 ITGB3BP BLACAT1 FBXW7 GPR68 ANO7 BCAR1 KCMF1 CEBPA CYP1B1 IRS1 RNF11 PTK6 PTPN12 FSCN1 RPN2 WWOX HSPA2 FKBPL FABP3 SPIDR AGR3 HMGA2 AKT3 MTDH CREB3L4 CBFB PAGE5 DUSP23 ING4 S100A11 SKP2 FHIT SLPI RAD54L CSE1L CASZ1 SIAH1 CASP8 CHD1 HPR NTN1 MAP3K8 STARD3 KDM5B ALOX12 BAG4 CUL4A KLK9 PRDM14 BRMS1 MACC1 LASP1 EMCN TSG101 BRIP1 ZMYND10 DLEC1 YY1
